Paper: PMC9062871
Gene lists read by software from the paper's tables and supplementary files (Rummagene). Names were converted to human gene symbols, whatever the organism studied; row order is not kept.

Column: 10479_2022_Article_4714.nxml--Criteria
Caption: Table **3**  Importance values from experts on each criterionF3VLMLHEH
Genes (5): FUT1, LIPG, MLC1, SLC7A4, THPO
